Paper: PMC12691156
Gene lists read by software from the paper's tables and supplementary files (Rummagene). Names were converted to human gene symbols, whatever the organism studied; row order is not kept.

Column: cells-14-01837.nxml-Table_2-Co-Chaperone_Interactor
Genes (5): AHSA1, BAG2, CDC37, RACK1, STUB1
